Paper: PMC11092735
Gene lists read by software from the paper's tables and supplementary files (Rummagene). Names were converted to human gene symbols, whatever the organism studied; row order is not kept.

Column: media-1.xlsx-Table_S4-
Genes (129): ACBD5 ADARB1 ADGRL4 ADH1A ALDOA AMBRA1 ARAP1 BCDIN3D BCL11A BDNF BLID BSN BTN2A1 C2orf69 CADM1 CADM2 CDCA5 CDH9 CREB1 CSRNP3 CTBP2 DENND1B DIS3L2 DOK5 DPF3 DPYD EFNA5 EHBP1 ELAVL4 ENO4 ERC2 ETNK1 FANCL FOXG1 FSTL4 FTO FUT8 GALNT10 GCKR GIPC2 GNPDA2 GRID1 GRM2 HAPSTR1 HS6ST3 HSD17B12 INPP4B ISL1 JAZF1 JMJD1C KCNJ6 KIF16B KLF14 KPNA2 LINGO2 LMX1B MACF1 MARK4 MEF2C MLN MON1B MTCH2 NCAM1 NECTIN1 NEGR1 NOL4 NRXN3 NUCB2 OLA1 OPRM1 P2RX4 PAX2 PBX1 PCDH17 PCDH7 PDE4B PDZRN4 PGPEP1 PIK3R3 PKHD1 PMFBP1 POLG POR PPP1R3B PRKCB QKI RAB27B RAB38 RAG2 RALY RASA2 RASL11A RET REXO1 RNF144B ROBO1 RSRC1 RTL1 RTN1 SATB1 SBK1 SEMA6D SLC39A8 SLC6A15 SLITRK5 SPATA19 SPHKAP STIM2 SYT14 TAL1 TBL1XR1 TBL2 TENM2 TFDP2 TMEM182 TNRC18 TNRC6A TOX3 TRIB1 TRPS1 TSNARE1 TTC29 UBE2E3 UBXN7 VRK2 XRCC3 YTHDF3 ZBTB20 ZFHX4
